Paper: PMC10717042
Source: Rummagene, which extracts columns of genes from supplementary tables. Genes are given as human symbols even where the study used another organism, and not in the table's order.

Column: 12967_2023_4616_MOESM2_ESM.xlsx-Sheet1-logFC_2
Caption: genes (DEGs) that were upregulated in tumor tissues compared to normal samples (Additional file **2**)  Additional file 2
Genes (587): ABCA12 ABCA4 ABCC3 ACY3 ADAM12 ADAM28 ADAMDEC1 ADAMTS14 ADAMTS16 ADGRF4 ADM2 AGMAT AIM2 AKR1B10 AKR1B15 AKR7A3 ALPK2 ANKRD22 ANKRD34B ANKS4B ANLN APCDD1L ARHGEF39 ASF1B ASPHD1 ASPM ATP10B AUNIP AURKA AURKB B3GNT3 B3GNT4 B3GNT6 B4GALNT4 BAIAP2L2 BARX1 BARX2 BCL2L15 BEAN1 BHLHA15 BICDL1 BIRC5 BLM BMAL2 BMP8A BNIP5 BPIFA1 BPIFA2 BPIFB2 BRDT BRIP1 BRSK1 BUB1 BUB1B C11orf86 C12orf56 C1QTNF6 C2CD4A C2CD4D C5orf34 C5orf46 CA9 CABYR CAMK2N2 CARD14 CASKIN1 CATSPERB CBARP CBLC CBX2 CCDC150 CCDC169 CCN4 CCNA2 CCNB1 CCNB2 CCNE1 CCNE2 CCNF CCNO CCNP CD19 CDC20 CDC25A CDC25C CDC45 CDC6 CDCA2 CDCA3 CDCA5 CDCA7 CDCA8 CDH17 CDH3 CDK1 CDKN2A CDKN3 CDT1 CEACAM5 CEACAM7 CELF5 CELSR3 CENPA CENPE CENPF CENPI CENPK CENPM CENPU CEP55 CGREF1 CHAF1B CHRNA5 CILP2 CKAP2L CKM CKMT1A CKMT1B CLDN10 CLDN6 CLSPN CNFN CNGA3 COCH COL10A1 COL11A1 COL17A1 COL1A1 COL22A1 COL24A1 COL3A1 COL7A1 COMP COX6B2 COXFA4L3 CP CPNE4 CPNE7 CPXM1 CR2 CRABP1 CRABP2 CRLF1 CST1 CST2 CST4 CT83 CTHRC1 CXCL13 CXCL14 CYP24A1 CYP27B1 CYP27C1 DCST2 DDIT4L DEPDC1 DEPDC1B DERL3 DIO2 DIRAS1 DLGAP5 DLL3 DMBX1 DMRTA2 DNA2 DNAH14 DNAJC12 DNAJC22 DPEP1 DRP2 DTL DUSP9 E2F2 E2F7 E2F8 ECE2 ECEL1 EEF1A2 EFNA3 EFNA4 EGLN3 EME1 ENTPD8 EPHA10 EPHX4 EPN3 EPS8L3 EPYC ERCC6L ESCO2 ESPL1 ESPN ETV4 EXO1 EZH2 F12 FAM111B FAM177B FAM178B FANCI FAP FBXO32 FCRL5 FDCSP FERMT1 FEZF1 FGB FGF11 FGL1 FHL2 FNDC1 FOXA3 FOXE1 FOXM1 FOXP3 FRMD5 FUT2 FUT6 FUT9 GAD1 GAL GALNT14 GCNT3 GINS1 GINS2 GINS4 GJB2 GJB6 GLB1L3 GNG4 GOLGA7B GOLM1 GPC2 GPR19 GPR87 GPRIN1 GPT2 GPX2 GREB1 GREB1L GREM1 GRHL3 GRIN1 GTSE1 GYG2 H2AC17 H2BC5 HAVCR1 HECW1 HELLS HES6 HGD HHIPL2 HJURP HMGA2 HMGB3 HMMR HNF4G HORMAD1 HOXA10 HOXB13 HOXB9 HOXC10 HOXC11 HOXC13 HOXC9 HPDL HROB HS6ST2 HTR3A IBSP IGF2BP1 IGF2BP3 IGFL2 IGSF9 IL11 IL20RB IL22RA2 IL31RA IL36R IL36RN IL37 INHA IQGAP3 ITGA11 ITPKA JSRP1 KCNN4 KCNQ3 KDELR3 KIF11 KIF14 KIF15 KIF18B KIF1A KIF20A KIF23 KIF26B KIF2C KIF4A KIFC1 KISS1R KLK6 KNL1 KNTC1 KPNA7 KREMEN2 KRT16 KRT6A KRT6B KRT6C KRT80 KRT81 KRT86 KRTAP4-1 LARGE2 LGI2 LGR4 LGSN LRRC15 LY6D LY6K LYPD1 LYPD3 MAD2L1 MAGEA3 MAGEA6 MAP7D2 MAST1 MB MCM10 MDK MELK MELTF MESP1 MESP2 MEX3A MIOX MKI67 MMP1 MMP10 MMP11 MMP12 MMP13 MMP17 MMP3 MMP9 MND1 MNX1 MROH6 MSL3B MUC13 MUC16 MUC5B MYBL2 MYEOV MYO3B MYO7A NALF2 NCAPG NCAPH NCCRP1 NDC80 NECTIN4 NEIL3 NEK2 NETO1 NGEF NKAIN1 NME1 NMU NPW NQO1 NRK NUF2 NUSAP1 NXPH4 OCIAD2 OGDHL OIP5 ONECUT1 ONECUT2 OR51E1 ORC1 ORC6 OTX1 OVOL1 P2RY6 P4HA3 PABPC1L PACSIN1 PADI1 PAEP PAFAH1B3 PAH PAX7 PAX9 PBK PCLAF PCP4 PDIA2 PERM1 PGLYRP4 PHLDA2 PIF1 PIMREG PITX1 PITX2 PKMYT1 PLAAT1 PLAC1 PLEK2 PLEKHN1 PLK1 PLPP2 PLPP4 PLXNB3 PODNL1 PODXL2 POLE2 POLQ POU3F2 POU4F1 PPFIA4 PPP1R14B PPP1R14D PPP2R2C PRAME PRC1 PROC PROM2 PRR11 PRR19 PRSS3 PRSS50 PSAT1 PTGES PTPRH PTTG1 PYCR1 RAB26 RAC3 RAD51 RAD54L RASAL1 RBBP8NL RCC1 RCOR2 RDM1 RECQL4 RGS17 RHBDL1 RHBDL2 RHBG RHOV RMI2 RNF183 RNF186 RPL39L RRM2 RTN4RL2 RUMY1 RUMY2 RUMY4 S100A2 S100P SACK1A SACK1D SALL4 SAPCD2 SBK1 SCG5 SCN8A SERPINA4 SERPINB5 SGK2 SGO1 SHCBP1 SHOC1 SHOX2 SIX1 SIX2 SIX4 SKA1 SKA3 SLC15A1 SLC17A9 SLC25A10 SLC29A4 SLC2A1 SLC2A5 SLC44A5 SLC7A10 SLC7A11 SLC7A5 SLCO1B3 SLCO5A1 SMC1B SMIM24 SOHLH2 SOX11 SP8 SPAG4 SPAG5 SPC24 SPC25 SPDEF SPINK1 SPOCK1 SPP1 SPRR1B SPTBN2 SPTSSB SRPK3 SRRM3 STEAP1 STIL STRA6 STX1A STYK1 SULF1 SYNGR3 SYT12 SYT2 SYT7 TBX15 TCN1 TDRD5 TEDC2 TERT TESC TESMIN TFAP2A TFF1 TFR2 THBS2 TICRR TK1 TMEM156 TMEM184A TMEM59L TMEM63C TMPRSS4 TMT1B TNFRSF18 TNFRSF25 TNFSF11 TNS4 TONSL TOP2A TOX3 TPX2 TRAIP TRIM15 TRIM31 TRIM46 TRIM54 TRIP13 TROAP TRPM8 TSACC TTK TUBB2B TUBB3 TYMS UBE2C UBE2T UCHL1 UHRF1 UMODL1 UNC5CL VGF VIL1 VPREB3 VSIG1 WDR62 WFDC3 XAGE1B XDH XKRX XRCC2 YBX2 ZIC2 ZNF695 ZPLD1 ZWINT ZYG11A
